Gene lists read by software from the paper's tables and supplementary files (Rummagene). Names were converted to human gene symbols, whatever the organism studied; row order is not kept.

Genes (16): CH25H DHCR24 MVD MSMO1 NSDHL SC5D SQLE HMGCR FDPS HSD17B12 FDFT1 HSD17B7 HMGCS1 DHCR7 SOAT1 IDI1
Column: 12931_2016_Article_405.nxml--Symbol
Caption: 16 unique genes were contained within these annotations. These data are presented in Table **4**  Steroid/Sterol Biosynthesis GenesCH25HDHCR24DHCR7FDFT1FDPSHMGCRHMGCS1HSD17B12HSD17B7IDI1MVDNSDHLSC4MOLSC5DLSOAT1SQLE

Paper: PMC4952270
